Gene lists read by software from the paper's tables and supplementary files (Rummagene). Names were converted to human gene symbols, whatever the organism studied; row order is not kept.

Genes (2394): AAK1 ABCA1 ABHD5 ABI1 ABI3 ABRACL ACAA1 ACADVL ACAP2 ACIN1 ACOT9 ACP1 ACSL1 ACSL3 ACSL4 ACTB ACTG1 ACTN1 ACTN4 ACTR2 ACTR3 ADA2 ADAM10 ADAM17 ADD3 ADGRE2 ADGRE5 ADI1 ADIPOR1 ADM ADPGK ADRM1 ADSS2 AFF4 AGFG1 AGPAT2 AGTPBP1 AGTRAP AHNAK AHR AHSA1 AIF1 AIP AK2 AKAP13 AKAP9 AKIRIN1 AKIRIN2 AKR1A1 ALAS1 ALDH2 ALDOA ALG13 ALKBH7 ALOX5 ALOX5AP AMD1 AMPD2 ANAPC11 ANAPC16 ANKHD1 ANKRD10 ANKRD11 ANKRD12 ANKRD37 ANKRD44 ANP32A ANP32B ANPEP ANXA1 ANXA11 ANXA2 ANXA5 ANXA6 ANXA7 AOAH AP1S2 AP2M1 AP2S1 AP3S1 APBB1IP APEX1 APH1A APLP2 APOBEC3A APP APRT AQP9 AREG ARF1 ARF3 ARF4 ARF5 ARF6 ARFGAP3 ARGLU1 ARHGAP26 ARHGAP4 ARHGAP45 ARHGDIA ARHGDIB ARHGEF1 ARHGEF2 ARID4B ARID5A ARIH1 ARIH2 ARL4A ARL4C ARL5A ARL5B ARL6IP1 ARL6IP4 ARL6IP5 ARL8B ARMCX3 ARPC1B ARPC2 ARPC3 ARPC4 ARPC5 ARRB2 ARRDC1 ARRDC2 ASAH1 ASGR1 ATF3 ATF4 ATG12 ATG16L2 ATG3 ATOX1 ATP13A3 ATP1A1 ATP1B3 ATP2A2 ATP2B1 ATP5F1A ATP5F1B ATP5F1C ATP5F1D ATP5F1E ATP5IF1 ATP5MC1 ATP5MC2 ATP5MC3 ATP5ME ATP5MF ATP5MG ATP5MJ ATP5MK ATP5PB ATP5PD ATP5PF ATP5PO ATP6AP1 ATP6AP2 ATP6V0B ATP6V0C ATP6V0D1 ATP6V0E1 ATP6V1B2 ATP6V1C1 ATP6V1E1 ATP6V1F ATP6V1G1 ATRAID ATRX ATXN2L AUP1 AURKAIP1 AVPI1 AZI2 AZIN1 B2M B3GNT2 B3GNT5 B4GALT1 BACH1 BAG1 BAG3 BANF1 BASP1 BAX BAZ1A BBX BCAP31 BCAS2 BCL10 BCL2A1 BCL3 BCL7B BCLAF1 BEST1 BHLHE40 BID BIN2 BIRC2 BIRC3 BLOC1S1 BLOC1S2 BLOC1S6 BLVRA BLVRB BNIP2 BNIP3L BOD1L1 BORCS5 BORCS7 BPTF BRD2 BRD4 BRI3 BRK1 BSG BST1 BST2 BTF3 BTF3L4 BTG1 BTG2 BTG3 BUD31 BZW1 C1D C1QBP C3AR1 C5AR1 CACYBP CALCOCO2 CALHM6 CALM1 CALM2 CALM3 CALR CAMK1 CAMLG CAMTA1 CANX CAP1 CAPG CAPN2 CAPNS1 CAPZA1 CAPZA2 CAPZB CARD16 CARD19 CARD8 CASP1 CASP4 CAST CAT CBX3 CCDC107 CCDC12 CCDC124 CCDC47 CCDC59 CCDC69 CCDC85B CCDC88A CCL20 CCL3 CCL3L1 CCL4 CCL4L2 CCND3 CCNDBP1 CCNH CCNI CCNL1 CCRL2 CCT2 CCT3 CCT4 CCT5 CCT6A CCT7 CCT8 CD14 CD151 CD163 CD164 CD300A CD300C CD300E CD302 CD33 CD36 CD37 CD4 CD44 CD46 CD47 CD48 CD52 CD53 CD55 CD58 CD63 CD68 CD69 CD74 CD81 CD83 CD86 CD93 CD99 CDA CDC26 CDC37 CDC42 CDC42EP2 CDC42EP3 CDC42SE1 CDC42SE2 CDK2AP2 CDK5RAP3 CDKN1A CDKN1B CDV3 CEBPB CEBPD CEBPZ CELF2 CFD CFL1 CFLAR CFP CGGBP1 CHCHD10 CHCHD2 CHCHD5 CHCHD7 CHD1 CHD2 CHIC2 CHMP1B CHMP2A CHMP2B CHMP3 CHMP4A CHMP4B CHMP5 CHORDC1 CHP1 CHPT1 CHURC1 CIAO2A CIAO2B CIB1 CIMAP1B CIRBP CISD2 CITED2 CKAP4 CKLF CKS2 CLDND1 CLEC12A CLEC2B CLEC4A CLEC4E CLEC7A CLIC1 CLINT1 CLK1 CLNS1A CLTA CLTB CLTC CMC2 CMPK1 CMTM3 CMTM6 CMTM7 CNBP CNIH1 CNIH4 CNN2 CNOT2 CNPY2 CNPY3 COMMD6 COMMD9 COMT COPA COPB1 COPB2 COPE COPS2 COPS6 COPS9 COPZ1 COQ10B CORO1A CORO1B COTL1 COX14 COX16 COX17 COX4I1 COX5A COX5B COX6A1 COX6B1 COX6C COX7A2 COX7A2L COX7B COX7C COX8A COXFA4 CPD CPNE1 CPNE3 CPPED1 CPVL CREG1 CREM CRIP1 CRTAP CSDE1 CSF1R CSF2RA CSF3R CSGALNACT2 CSK CSNK1A1 CSNK1D CSNK2B CSRNP1 CST3 CSTA CSTB CTBS CTNNA1 CTNNB1 CTSA CTSB CTSC CTSD CTSH CTSL CTSS CTSZ CUTA CUX1 CWC15 CXCL16 CXCL2 CXCL3 CXCL8 CXCR4 CYB5R3 CYB5R4 CYBA CYBB CYC1 CYCS CYLD CYRIA CYRIB CYSTM1 CYTH1 CYTIP DAD1 DAP DAP3 DAPK1 DAZAP2 DBI DBNL DCP2 DCTN2 DCTN3 DCXR DDAH2 DDIT3 DDIT4 DDOST DDRGK1 DDT DDX17 DDX18 DDX21 DDX24 DDX27 DDX39A DDX39B DDX3X DDX3Y DDX46 DDX5 DDX6 DDX60L DECR1 DEDD2 DEF6 DEK DENND10 DENND5A DGUOK DHPS DHRS4 DHRS7 DHX36 DIAPH1 DMXL2 DNAJA1 DNAJA2 DNAJA4 DNAJB1 DNAJB11 DNAJB4 DNAJB6 DNAJB9 DNAJC1 DNAJC15 DNAJC3 DNAJC4 DNAJC7 DNAJC8 DNM2 DNTTIP2 DOCK2 DOCK8 DOK2 DPEP2 DPH3 DPM3 DPP7 DPYD DRAM2 DRAP1 DSE DSTN DUSP1 DUSP2 DUSP23 DUSP5 DUSP6 DUT DYNC1H1 DYNLL1 DYNLRB1 DYNLT1 EAF1 ECE1 ECH1 ECHS1 EDF1 EEF1A1 EEF1B2 EEF1D EEF1G EEF2 EFHD2 EGR1 EHBP1L1 EHD1 EHD4 EID1 EIF1 EIF1AX EIF1B EIF2A EIF2S2 EIF2S3 EIF3A EIF3D EIF3E EIF3F EIF3G EIF3H EIF3I EIF3J EIF3K EIF3L EIF3M EIF4A1 EIF4A2 EIF4A3 EIF4B EIF4E EIF4E2 EIF4EBP1 EIF4EBP2 EIF4G1 EIF4G2 EIF4H EIF5 EIF5A EIF5B EIF6 ELF1 ELF2 ELL2 ELOB ELOC ELOVL1 ELOVL5 EMB EMC10 EMC3 EMC4 EMC6 EMC7 EMD EMILIN2 EML4 EMP3 ENO1 ENSA ENY2 EPB41L3 EPC1 EPN1 ERCC1 EREG ERGIC1 ERGIC3 ERH ERICH1 ERN1 ERP29 ERP44 ERVK3-1 ESD ETF1 ETFA ETFB ETHE1 ETNK1 ETS2 ETV3 ETV6 EVI2A EVI2B EVL EWSR1 EXOSC4 EZR FAAP20 FABP5 FAM107B FAM110A FAM120A FAM133B FAM174C FAM177A1 FAM204A FAM32A FAM50A FAU FBL FBP1 FBXL5 FCER1G FCGR1A FCGR2A FCGR3A FCGRT FCN1 FDFT1 FDX1 FERMT3 FGD4 FGFR1OP2 FGL2 FGR FIBP FIS1 FKBP1A FKBP2 FKBP4 FKBP5 FKBP8 FLII FLNA FLOT1 FMNL1 FNBP1 FNBP4 FNDC3A FNDC3B FNIP1 FNIP2 FOS FOSB FOSL2 FOXN3 FOXO3 FOXP1 FPR1 FPR2 FTH1 FTL FUNDC2 FUS FXR1 FXYD5 FYB1 FYN FYRD1 G0S2 G3BP1 G3BP2 G6PD GAA GABARAP GABARAPL1 GABARAPL2 GADD45A GADD45B GADD45GIP1 GAPDH GAPT GBP2 GCA GCC2 GCH1 GDI1 GDI2 GET3 GGNBP2 GHITM GIMAP4 GK GLA GLIPR1 GLIPR2 GLRX GLS GLUD1 GLUL GMFG GNA13 GNA15 GNAI2 GNAI3 GNAQ GNAS GNB1 GNB2 GNG10 GNG2 GNG5 GNPTG GNS GOLGA4 GOLGB1 GPAT3 GPBP1 GPCPD1 GPI GPR108 GPR132 GPR183 GPR35 GPR65 GPR84 GPS1 GPS2 GPSM3 GPX4 GRAMD1A GRB2 GRINA GRK2 GRK6 GRN GRPEL1 GSN GSPT1 GSTK1 GSTO1 GSTP1 GTF2A2 GTF2B GTF3A GTF3C6 GUK1 GUSB GYG1 GYPC H1-10 H2AC19 H2AC25 H2AJ H2AX H2AZ1 H2AZ2 H3-3A H3-3B H4C3 HACD4 HADHA HADHB HAVCR2 HAX1 HBEGF HBP1 HCFC1R1 HCK HCLS1 HCST HDGF HDLBP HEBP1 HEBP2 HECTD1 HERPUD1 HERPUD2 HES4 HEXA HEXB HEXIM1 HIF1A HIGD1A HIGD2A HIKESHI HINT1 HIPK3 HK1 HK3 HLA-A HLA-B HLA-C HLA-DMA HLA-DMB HLA-DPA1 HLA-DPB1 HLA-DQA1 HLA-DQB1 HLA-DRA HLA-DRB1 HLA-DRB5 HLA-E HLA-F HM13 HMGA1 HMGB1 HMGB2 HMGN1 HMGN2 HMGN3 HMOX1 HNMT HNRNPA0 HNRNPA1 HNRNPA2B1 HNRNPA3 HNRNPAB HNRNPC HNRNPD HNRNPDL HNRNPF HNRNPH1 HNRNPH2 HNRNPH3 HNRNPK HNRNPL HNRNPM HNRNPR HNRNPU HNRNPUL1 HOOK3 HP1BP3 HPCAL1 HPRT1 HPS1 HRH2 HSBP1 HSD17B10 HSD17B11 HSF1 HSP90AA1 HSP90AB1 HSP90B1 HSPA1A HSPA1B HSPA4 HSPA5 HSPA6 HSPA8 HSPA9 HSPB1 HSPD1 HSPE1 HSPH1 ICAM1 ICAM2 ICAM3 ID2 IDH3G IDI1 IDS IER2 IER3 IER5 IFI16 IFI27L2 IFI30 IFI6 IFITM1 IFITM2 IFITM3 IFNAR1 IFNAR2 IFNGR1 IFNGR2 IFRD1 IFT20 IGBP1 IGFLR1 IGSF6 IK IKZF1 IL10RA IL10RB IL13RA1 IL17RA IL18 IL1B IL1RN IL2RG IL4R IL6R IL6ST ILF2 ILF3 ILK IMP3 IMPDH2 INSIG1 INTS6 IPO7 IQGAP1 IQGAP2 IRAK2 IRAK3 IRF1 IRF2BP2 IRF7 IRF8 IRS2 ISCU ISG15 ISG20 IST1 ITGA4 ITGA5 ITGAX ITGB1 ITGB2 ITM2B ITPRIP ITSN2 IVNS1ABP JAK1 JAML JARID2 JMJD1C JMJD6 JOSD1 JOSD2 JPT1 JTB JUN JUNB JUND KCNAB2 KCTD12 KCTD20 KDELR1 KDELR2 KDM5A KDM6B KGD4 KHDRBS1 KIF5B KLF10 KLF2 KLF3 KLF4 KLF6 KMT2C KMT2E KPNA2 KPNA4 KPNB1 KRAS KRT10 KRTCAP2 KTN1 KXD1 KYNU LACTB LAGE3 LAIR1 LAMP1 LAMP2 LAMTOR1 LAMTOR2 LAMTOR3 LAMTOR4 LAMTOR5 LAP3 LAPTM4A LAPTM5 LAT2 LCP1 LCP2 LDHA LDHB LDLR LEPROTL1 LGALS1 LGALS2 LGALS3 LGALS9 LILRA2 LILRA5 LILRB1 LILRB2 LILRB3 LILRB4 LIMD2 LIMS1 LIPA LITAF LMAN2 LMBRD1 LMNA LPCAT1 LPXN LRG1 LRMDA LRP1 LRPAP1 LRRC25 LRRC59 LRRFIP1 LRRFIP2 LRRK2 LSM10 LSM14A LSM2 LSM3 LSM4 LSM5 LSM6 LSM7 LSM8 LSP1 LST1 LTA4H LTBR LUC7L2 LUC7L3 LY6E LY86 LY96 LYN LYPLA1 LYST LYZ M6PR MACF1 MACROH2A1 MAF1 MAFB MAFF MAGOH MALT1 MAN2B1 MANBA MANF MAP1LC3B MAP2K1 MAP2K2 MAP2K3 MAP3K13 MAP3K2 MAP3K8 MAP4K4 MAP7D1 MAPK1 MAPK1IP1L MAPKAPK2 MAPKAPK3 MAPRE1 MAPRE2 MARCKS MARCKSL1 MAT2A MAT2B MAX MBD2 MBNL1 MBOAT7 MBP MCEMP1 MCL1 MCOLN1 MCRIP1 MCTP1 MCTS1 MCUB MDH1 MDH2 MEA1 MEAF6 MECP2 MED10 MED28 MED29 MED30 MEF2A MEF2C METAP2 METRNL METTL21A METTL26 METTL9 MFF MFSD1 MGAT1 MGST2 MGST3 MICOS10 MICOS13 MID1IP1 MIDN MIEN1 MIER1 MIF MIS18BP1 MKNK2 MKRN1 MLF2 MLX MMADHC MMP24OS MNDA MOB1A MOB3A MORF4L1 MORF4L2 MPC1 MPC2 MPEG1 MPG MPHOSPH6 MPHOSPH8 MPP1 MRFAP1 MRPL14 MRPL18 MRPL20 MRPL3 MRPL33 MRPL41 MRPL43 MRPL51 MRPL52 MRPL54 MRPL57 MRPS15 MRPS21 MRPS24 MRPS34 MRPS6 MS4A4A MS4A6A MS4A7 MSN MT-ATP6 MT-ATP8 MT-CO1 MT-CO2 MT-CO3 MT-CYB MT-ND1 MT-ND2 MT-ND3 MT-ND4 MT-ND4L MT-ND5 MT-ND6 MT1X MT2A MTCH1 MTDH MTHFD2 MTHFS MTMR14 MTPN MTSS1 MVP MX2 MXD1 MYADM MYCBP2 MYD88 MYDGF MYH9 MYL12A MYL12B MYL6 MYLIP MYO1F MYO1G MYO9B MZT2B N4BP2L2 NAA10 NAA38 NAA50 NAAA NABP1 NACA NAF1 NAGK NAIP NAMPT NANS NAP1L1 NAPA NAPRT NARF NASP NBDY NBEAL1 NBN NBPF26 NCF1 NCF2 NCF4 NCKAP1L NCOA4 NCOR1 NCOR2 NDEL1 NDFIP1 NDRG1 NDUFA1 NDUFA10 NDUFA11 NDUFA12 NDUFA13 NDUFA2 NDUFA3 NDUFA5 NDUFA6 NDUFA7 NDUFAB1 NDUFAF3 NDUFB1 NDUFB10 NDUFB11 NDUFB2 NDUFB3 NDUFB4 NDUFB5 NDUFB6 NDUFB7 NDUFB8 NDUFB9 NDUFC1 NDUFC2 NDUFS2 NDUFS3 NDUFS4 NDUFS5 NDUFS6 NDUFS7 NDUFS8 NDUFV1 NDUFV2 NECAP2 NEDD8 NEDD9 NELFE NENF NEU1 NFAT5 NFE2L2 NFIL3 NFKB1 NFKB2 NFKBIA NFKBIB NFKBID NFKBIE NFKBIZ NHERF1 NHP2 NIN NINJ1 NIPBL NKTR NLRP3 NME2 NME3 NOL7 NONO NOP10 NOP53 NOP58 NOSIP NOTCH2 NPC2 NPM1 NQO2 NR1H2 NR3C1 NR4A1 NR4A2 NR4A3 NRBF2 NRBP1 NRDC NRGN NRIP1 NSA2 NUCB1 NUCKS1 NUCLEOLIN NUDC NUDT16 NUDT4 NUFIP2 NUMB NUP214 NUP58 NUP98 NUTF2 NXF1 NXT1 OAS1 OAT OAZ1 OCIAD1 ODC1 OGDH OGFR OGFRL1 OGT OLA1 OLR1 ORMDL1 OS9 OSBPL8 OSER1 OSM OST4 OSTC OSTF1 OTUB1 OTUD1 OXA1L OXSR1 P4HA1 P4HB PA2G4 PABPC1 PABPC4 PABPN1 PAF1 PAFAH1B1 PAG1 PAIP2 PAK1 PAK2 PAPOLA PAPSS2 PARK7 PARVG PAXX PCBP1 PCBP2 PCF11 PCGF5 PCM1 PCMT1 PCNP PDAP1 PDCD4 PDCD5 PDCD6 PDCD6IP PDCL3 PDE4A PDE4B PDE4DIP PDIA3 PDIA6 PDLIM5 PDXK PEA15 PEBP1 PECAM1 PELI1 PEPD PER1 PET100 PFDN1 PFDN2 PFDN5 PFKFB3 PFKL PFN1 PGAM1 PGD PGK1 PGLS PHACTR1 PHB1 PHB2 PHC2 PHF20 PHF20L1 PHF3 PHIP PHLDA1 PHLDA2 PHPT1 PHYH PICALM PID1 PIK3AP1 PIK3R1 PIK3R5 PILRA PIM3 PIN1 PJA2 PKM PKN1 PLAAT4 PLAC8 PLAUR PLBD1 PLD3 PLEC PLEK PLEKHB2 PLEKHO1 PLIN2 PLIN3 PLK2 PLK3 PLP2 PLSCR1 PLXDC2 PMAIP1 PNISR PNKD PNN PNP PNPLA2 PNPLA8 PNRC1 PNRC2 POLD4 POLE4 POLR1D POLR1F POLR1H POLR2A POLR2E POLR2F POLR2G POLR2J POLR2K POLR2L POMP POR POU2F2 PPA1 PPCS PPDPF PPIA PPIB PPIF PPIG PPM1G PPP1CA PPP1CB PPP1CC PPP1R10 PPP1R11 PPP1R12A PPP1R15A PPP1R15B PPP1R18 PPP1R2 PPP1R7 PPP2CA PPP2R1A PPP4C PPP4R2 PPP4R3A PPP6C PPT1 PQBP1 PRAM1 PRCP PRDX1 PRDX2 PRDX3 PRDX5 PRDX6 PRELID1 PREX1 PRKAG2 PRKAR1A PRKCB PRKCSH PRMT1 PRMT2 PRMT9 PRNP PRP4K PRPF38B PRPF40A PRPF8 PRR13 PRRC2C PSAP PSEN1 PSENEN PSMA1 PSMA2 PSMA3 PSMA4 PSMA5 PSMA6 PSMA7 PSMB1 PSMB10 PSMB2 PSMB3 PSMB4 PSMB6 PSMB7 PSMB8 PSMB9 PSMC3 PSMC4 PSMC5 PSMD11 PSMD12 PSMD13 PSMD4 PSMD6 PSMD7 PSMD8 PSMD9 PSME1 PSME2 PSMF1 PSMG2 PSTPIP2 PTBP1 PTBP3 PTDSS1 PTEN PTGER2 PTGER4 PTGES3 PTGS2 PTK2B PTMA PTP4A2 PTPN1 PTPN18 PTPN2 PTPN6 PTPRC PTPRE PTRHD1 PTTG1IP PTX3 PUF60 PURB PYCARD PYGL PYURF QKI QSOX1 R3HDM4 RAB10 RAB11A RAB11B RAB11FIP1 RAB14 RAB1A RAB1B RAB20 RAB21 RAB24 RAB2A RAB31 RAB32 RAB4A RAB5A RAB5C RAB5IF RAB7A RAB8A RAB8B RABAC1 RABGEF1 RABGGTB RAC1 RAC2 RACK1 RAD21 RAD23A RAD23B RALA RALBP1 RALGAPA1 RALY RAN RANBP1 RANBP2 RAP1A RAP1B RAP2B RAPGEF1 RARA RASGEF1B RASGRP2 RASSF4 RASSF5 RB1 RB1CC1 RBBP4 RBBP6 RBCK1 RBIS RBKS RBM17 RBM22 RBM23 RBM25 RBM3 RBM39 RBM4 RBM42 RBM47 RBM5 RBM8A RBMS1 RBMX RBP7 RBPJ RBX1 RCOR1 RCSD1 REEP5 REL RELB RELT RER1 REV3L REX1BD RGCC RGS1 RGS10 RGS19 RGS2 RHBDD2 RHBDF2 RHEB RHOA RHOB RHOC RHOG RILPL2 RIN3 RIOK3 RIPK2 RIPOR2 RIT1 RNASE6 RNASEH2C RNASEK RNASET2 RNF10 RNF11 RNF114 RNF13 RNF130 RNF144B RNF145 RNF149 RNF166 RNF167 RNF181 RNF19B RNF213 RNF7 RNH1 RNMT RNPEP RNPS1 ROCK1 ROMO1 RPL10 RPL10A RPL11 RPL12 RPL13 RPL13A RPL14 RPL15 RPL17 RPL18 RPL18A RPL19 RPL21 RPL22 RPL22L1 RPL23 RPL23A RPL24 RPL26 RPL27 RPL27A RPL28 RPL29 RPL3 RPL30 RPL31 RPL32 RPL34 RPL35 RPL35A RPL36 RPL36A RPL36AL RPL37 RPL37A RPL38 RPL39 RPL4 RPL41 RPL5 RPL6 RPL7 RPL7A RPL8 RPL9 RPLP0 RPLP1 RPLP2 RPN1 RPN2 RPS10 RPS11 RPS12 RPS13 RPS14 RPS15 RPS15A RPS16 RPS17 RPS18 RPS19 RPS19BP1 RPS2 RPS20 RPS21 RPS23 RPS24 RPS25 RPS26 RPS27 RPS27A RPS27L RPS28 RPS29 RPS3 RPS3A RPS4X RPS4Y1 RPS5 RPS6 RPS7 RPS8 RPS9 RPSA RRBP1 RSF1 RSL1D1 RSL24D1 RSRC2 RSRP1 RSU1 RTF2 RTL8C RTN3 RTN4 RTRAF RUNX1 RUNX3 RWDD1 RXRA S100A10 S100A11 S100A12 S100A4 S100A6 S100A8 S100A9 SAFB SAFB2 SAMHD1 SAMSN1 SAP18 SAP30BP SAR1A SAR1B SARAF SARNP SAT1 SAT2 SBDS SCAF11 SCAMP2 SCAND1 SCARB2 SCIMP SCLT1 SCNM1 SCP2 SCPEP1 SDCBP SDF2 SDF2L1 SDF4 SDHB SDHC SDHD SEC11A SEC11C SEC13 SEC14L1 SEC22B SEC31A SEC61B SEC61G SEC62 SELENOF SELENOH SELENOK SELENOS SELENOT SELENOW SELL SELPLG SEM1 SEMA6B SENP6 SEPTIN2 SEPTIN6 SEPTIN7 SEPTIN9 SERBP1 SERF2 SERINC1 SERINC3 SERP1 SERPINA1 SERPINB1 SERPINB6 SERPINB9 SERTAD1 SET SETX SF1 SF3A1 SF3A2 SF3B1 SF3B2 SF3B4 SF3B5 SF3B6 SFPQ SFT2D1 SGK1 SH2B3 SH3BGRL SH3BGRL3 SH3BP2 SH3BP5 SH3GLB1 SH3KBP1 SH3TC1 SHISA5 SHKBP1 SHOC2 SIAH2 SIGIRR SIGLEC10 SIPA1L1 SIRPB1 SIVA1 SKAP2 SKIL SKP1 SLA SLBP SLC11A1 SLC15A3 SLC16A3 SLC20A1 SLC25A3 SLC25A33 SLC25A37 SLC25A5 SLC25A6 SLC2A3 SLC2A6 SLC31A2 SLC38A2 SLC3A2 SLC43A2 SLC6A6 SLC7A5 SLC7A7 SLC8A1 SLIRP SLTM SMAP1 SMAP2 SMARCA5 SMCHD1 SMCO4 SMDT1 SMG1 SMIM26 SMIM3 SMIM7 SMNDC1 SMS SMU1 SNAI1 SNAP23 SND1 SNF8 SNN SNRNP70 SNRPA SNRPB SNRPB2 SNRPC SNRPD1 SNRPD2 SNRPD3 SNRPE SNRPF SNRPG SNU13 SNW1 SNX1 SNX10 SNX17 SNX2 SNX3 SNX5 SNX6 SNX9 SOAT1 SOCS3 SOD1 SOD2 SON SORL1 SOX4 SP100 SP110 SP3 SPAG7 SPAG9 SPCS1 SPCS2 SPCS3 SPG21 SPHK1 SPI1 SPINT2 SPNS1 SPPL2A SPSB3 SPTLC2 SQOR SQSTM1 SRA1 SRGAP2 SRGN SRI SRP14 SRP19 SRP72 SRP9 SRPRA SRRM1 SRRM2 SRSF10 SRSF11 SRSF2 SRSF3 SRSF4 SRSF5 SRSF6 SRSF7 SRSF9 SS18L2 SSB SSBP1 SSH2 SSNA1 SSR1 SSR2 SSR3 SSR4 SSU72 ST13 ST3GAL1 ST8SIA4 STAG2 STARD3NL STAT1 STAT3 STAT6 STAU1 STIP1 STK10 STK17A STK17B STK24 STK38L STK4 STMP1 STRAP STUB1 STX10 STX11 STX12 STX4 STX5 STX7 STXBP2 SUB1 SUCLG1 SUGT1 SULF2 SULT1A1 SUMO1 SUMO2 SUMO3 SUPT4H1 SUPT5H SUPT6H SURF1 SURF4 SVBP SYAP1 SYF2 SYK SYNCRIP SYNGR2 TACC1 TAF10 TAF15 TAF1D TAF7 TAF9 TAGAP TAGLN2 TALDO1 TAMALIN TANK TAOK3 TAP1 TAPBP TAX1BP1 TBC1D7 TBC1D8 TBCA TBCB TBXAS1 TCEA1 TCF25 TCIRG1 TCP1 TECR TENT5A TERF2IP TES TESC TET2 TFDP1 TFRC TGFB1 TGFBI TGFBR2 TGIF1 TGOLN2 THBD THBS1 THEMIS2 THOC7 THRAP3 TIAL1 TIMM13 TIMM17B TIMM8B TIMP1 TIMP2 TIPARP TKT TLE3 TLE4 TLE5 TLN1 TLR2 TLR4 TM9SF2 TM9SF3 TMA7 TMBIM1 TMBIM4 TMBIM6 TMCO1 TMED10 TMED2 TMED5 TMED9 TMEM120A TMEM123 TMEM147 TMEM14B TMEM14C TMEM154 TMEM160 TMEM165 TMEM167A TMEM176A TMEM176B TMEM179B TMEM183A TMEM205 TMEM219 TMEM230 TMEM256 TMEM258 TMEM259 TMEM50A TMEM59 TMOD3 TMPO TMSB10 TMSB4X TMX4 TNF TNFAIP2 TNFAIP3 TNFAIP6 TNFAIP8 TNFRSF14 TNFRSF1A TNFRSF1B TNFSF10 TNFSF13 TNFSF13B TNFSF14 TNIP1 TOB1 TOM1 TOMM20 TOMM22 TOMM5 TOMM6 TOMM7 TOP1 TOX4 TPD52L2 TPI1 TPM3 TPM4 TPP1 TPR TPT1 TRA2A TRA2B TRABD TRAF1 TRAF3IP3 TRAM1 TRAPPC1 TRAPPC3 TRAPPC5 TREM1 TRIB1 TRIM22 TRIM38 TRIR TRMT1 TRMT112 TSC22D2 TSC22D3 TSEN34 TSLIG1 TSPAN14 TSPO TSPYL2 TTC19 TTC3 TUBA1A TUBA1B TUBA1C TUBA4A TUBB TUBB2A TUBB4B TUBGCP2 TUFM TUT7 TWF2 TXN TXN2 TXNDC11 TXNDC12 TXNDC17 TXNIP TXNL1 TXNL4A TYMP TYROBP U2SURP UBA1 UBA52 UBAC2 UBALD2 UBAP1 UBB UBC UBE2A UBE2B UBE2D1 UBE2D2 UBE2D3 UBE2E1 UBE2E3 UBE2F UBE2I UBE2J1 UBE2L3 UBE2L6 UBE2N UBE2R2 UBE2S UBE2V1 UBE3A UBL5 UBQLN1 UBR4 UBXN1 UBXN11 UBXN4 UCP2 UFC1 UFD1 UFM1 UGP2 UNC119 UNC93B1 UPP1 UQCR10 UQCR11 UQCRB UQCRC1 UQCRC2 UQCRFS1 UQCRH UQCRQ USP12 USP15 USP16 USP3 USP34 USP36 USP8 UTRN UVRAG UXT VAMP2 VAMP3 VAMP5 VAMP8 VAPA VASP VCAN VCP VDAC1 VDAC2 VEGFA VIM VKORC1 VMA21 VMP1 VPS13C VPS26A VPS28 VPS29 VPS35 VPS37B VPS4B VSIR VTI1B WAC WARS1 WAS WASF2 WASHC4 WBP2 WDR1 WDR26 WDR33 WDR45B WDR74 WDR83OS WIPF1 WNK1 WSB1 WTAP XBP1 XRCC5 XRCC6 XRN2 YBX1 YBX3 YIF1B YME1L1 YPEL3 YPEL5 YTHDC1 YWHAB YWHAE YWHAG YWHAH YWHAQ YWHAZ YY1 ZBED11 ZBTB16 ZBTB43 ZBTB7A ZC3H12A ZC3H15 ZC3HAV1 ZDHHC20 ZEB2 ZFAND2A ZFAND3 ZFAND5 ZFAND6 ZFC3H1 ZFP36 ZFP36L1 ZFP36L2 ZFR ZFYVE16 ZMAT2 ZMIZ1 ZNF106 ZNF207 ZNF267 ZNF331 ZNF385A ZNF706 ZNF800 ZNHIT1 ZSWIM6 ZSWIM7 ZYX
Column: 41467_2022_33780_MOESM3_ESM.xlsx-Table_S52-Table_S52

Paper: PMC9562361 (part 6 of 9)
